Gene lists read by software from the paper's tables and supplementary files (Rummagene). Names were converted to human gene symbols, whatever the organism studied; row order is not kept.

Genes (344): SNIP1, UTP18, NOL9, RPS11, PRP4K, YBX1, RPL32, SNRNP200, EXOSC9, HNRNPL, RSL1D1, RPS26, FMR1, RBM15B, HADHB, SF3B2, SRSF6, RPL36AL, BCKDHA, WBP11, SRSF4, BAG1, FYTTD1, SF3B1, CDK11B, PWP1, BUD13, SNRPA1, RTRAF, DDX39B, VIRMA, RPS24, SRP72, POLRMT, YTHDC1, RPS3A, ARGLU1, RPS13, PRPF19, LUC7L2, MFAP1, ALYREF, PRPF4, GAR1, TENT4B, HNRNPC, SNRNP40, RPL29, NOP2, RPL36, SNRPB2, RPS5, NOP53, RPL7L1, ZCCHC3, SURF6, WDR18, CRNKL1, PABPN1, RPL13, SF3A2, SRSF10, ZCCHC8, PRPF8, MRPS28, SRRM2, NOP16, RPL5, RPS23, RPL12, EXOSC6, EXOSC7, USP39, KRR1, DNTTIP2, SNRPD2, DDX23, PRPF38B, UTP3, ISY1, CKMT1A, RBM25, RPL18A, DDX21, SDAD1, RPL22, NCBP1, ILF2, WDR36, THRAP3, SF3A1, RIOX1, EXOSC5, SRSF1, THOC1, RRS1, RPL21, NAT10, NSA2, SF3B3, MRPS23, SAP30BP, RPL4, CCDC59, PRPF6, MRPS27, SRSF8, DKC1, RBMX2, RPL30, PUF60, RPLP0, TSLIG3A, AKAP8, RPS28, RRP15, RRP12, HP1BP3, SF3B5, TFIP11, RPL31, PRMT1, DDX24, PAK1IP1, ADAR, CHTOP, HNRNPR, SRSF9, MRPS25, ZC3H14, MRPS11, MRPS22, TRA2A, SMARCC1, CDC5L, RBM27, SRSF7, RCL1, SNRPF, THOC2, RPL17, RSL24D1, LENG8, RPL3, MRPS18B, MAGOHB, NOC3L, WTAP, RPL37A, RPL28, NIP7, CDC40, NCBP2, NOC4L, DHX9, SENP3, NUCLEOLIN, RPL9, EIF4A3, PELP1, RPL10, DDX56, PPIL3, RPS25, RPLP1, CD2BP2, RPL26L1, NOC2L, NOL10, EXOSC8, NGDN, PPIG, EXOSC10, SRSF2, EXOSC2, SYF2, PWP2, U2AF1, RPL19, PPAN-P2RY11, SNRPG, WDR3, THOC5, RPS6, RPL11, GTPBP4, MRPS35, SRRM1, SNRPB, DDX54, KNOP1, EFTUD2, MRPS9, PRKDC, RPL24, SON, RRP8, RPL14, RPL34, LUC7L3, RBBP6, RPL35A, CLK3, POLDIP3, NHP2, TBL3, RPL8, PRPF40A, PRPF31, CCDC137, RPL27A, CSNK2A1, PRPF38A, EXOSC1, MYBBP1A, NKAPD1, RPL13A, C1orf35, DHX15, CHLSN, HNRNPDL, DHX8, MRPS34, DDX10, SRPK1, TEX10, MOV10, MRPS17, PHF5A, SART1, CWC15, WDR74, POP1, BUD31, DBT, NVL, THOC6, XAB2, RPL36A, THOC7, RBM22, BAG2, ZNF326, RPL6, EXOSC4, AKAP8L, SMU1, EIF6, RALY, RPL39, NOP14, BCAS2, MRTO4, MPHOSPH6, DDX50, SAP18, RPS18, SRP68, MRPL49, SF3B4, ERH, RPS15, MRPS2, PNN, RPL27, DAP3, TRA2B, RPL26, PTCD3, TSLIG3B, RRP7A, RTCB, IK, APOBEC3C, SNRPD1, SNRPC, PCID2, NRDE2, H1-10, RBMXL1, SRSF3, RBMX, MRPS15, DDX46, SNW1, HNRNPUL2, BCLAF1, S100A4, MRPS26, AQR, ILF3, DDX39A, SRRT, FNBP4, RBM7, MRPL23, RPL7A, SNRPE, CFAP20, RPL15, RRP1B, RBM8A, PAXBP1, PPWD1, BMS1, FBL, RBM28, ZFC3H1, RBM39, RPL35, PPIL1, RPL7, PGAM5, RPLP2, MRPS31, HNRNPUL1, TUFM, RNPS1, PPIE, FAU, MRPS7, SF3A3, HNRNPM, RPS4X, U2AF2, CWC22, DDX41, SNU13, RPF2, RBM34, PLRG1, SRSF5, ZC3H13, BRIX1, THOC3, EBNA1BP2, EXOSC3, MAP7D1, ZC3H18, SNRPD3, RPL23A, ZMAT2, MRM3, RBM15
Column: NIHMS530859-supplement-8.xlsx-hMTR4-Protein
Caption: 6, four RNA or protein transport factors and three proteins unrelated to RNA metabolism (**Supplementary Table 1**)

Genes (103): SNRPC, RBMXL1, NCBP2, HNRNPH1, HNRNPM, MYO5C, MPHOSPH6, LUC7L2, PICALM, PHF5A, EXOSC5, EXOSC8, PDCD6, TNRC6B, ZC3H18, CLTB, PRPF40A, SERPINH1, PTCD3, EXOSC7, AP2S1, SRSF3, ARGLU1, NCBP1, HNRNPUL1, HIP1, MFAP1, TRA2A, SRSF2, FCHO2, MYO1B, ERH, AKAP8, CLTA, MRPS31, TRA2B, AP2A1, SRSF7, AP2M1, SF3A2, SF3A3, SF3B3, ZNF326, SRRM1, EXOSC4, THRAP3, SRSF1, CHCHD3, RBM7, CLTC, EXOSC6, RBM25, SRSF5, SNRPG, SF3B1, SF3B2, SMC2, HSD17B11, CHTOP, SAFB2, EXOSC3, MYO6, PRPF38A, AKAP8L, ADD3, RBBP6, YTHDC1, DDX46, SURF6, EXOSC1, FNBP4, SRSF4, SRSF10, PRPF38B, MDH2, EXOSC10, TUFM, SF3B5, MYO1E, PNN, SRSF9, SRRT, FLOT1, YWHAG, BCKDHA, AP2B1, SRRM2, ZCCHC8, SF3A1, RBM8A, HNRNPF, SON, RBMX, SNRPB2, SRSF6, MYO1C, LUC7L3, CDK11B, EXOSC2, PLOD1, EXOSC9, DAB2, DBT
Column: NIHMS530859-supplement-8.xlsx-RBM7-Protein
Caption: 6, four RNA or protein transport factors and three proteins unrelated to RNA metabolism (**Supplementary Table 1**)

Genes (172): RPL13A, LMNB1, EXOSC2, THOC6, TIMM50, MRPS17, PDCD6, KPNA6, DCD, DDOST, RPLP0, NCBP3, NUP88, MRPS31, LMNA, HYOU1, TMEM214, RALY, HSPD1, RUVBL2, NUP210, KRT2, NUP160, KPNB1, POM121, DAP3, GNAI3, MRPS2, ERLIN2, PTCD3, EXOSC10, KPNA3, NUP188, NUP93, NCBP1, TECR, MRPS11, MT-CO2, UPF3B, PPP1CC, HCFC1, KPNA1, SMPD4, RANGAP1, KPNA4, HSPB1, C1QBP, ZCCHC8, PPP1CA, DSG1, WDCP, NELFE, KPRP, YTHDC2, MCM3AP, SLC25A5, RCN2, NUP50, NUP155, ITPRID2, HNRNPA1, IRS4, RPL37, NUP107, TMEM209, THOC3, AAAS, NUP205, SRRT, LMNB2, MRPS35, ZC3H18, EXOSC9, SEC13, MRPS28, NELFA, MRPS7, NELFB, SLC25A3, ELAVL1, THOC1, PHGDH, EXOSC7, EMD, NUP214, RRP1B, PHAX, NUP37, ZC3H4, THOC7, THOC5, NUP98, EIF4B, HNRNPA3, DYNLRB1, ZNF326, RPLP2, RBM7, COPB1, UBE2I, CETN2, NUP133, SUMO1, NUP153, RAN, NELFCD, NXT1, HACD3, NUP58, PCBP2, HNRNPC, YWHAG, MPHOSPH6, RANBP2, THOC2, EXOSC1, ZFC3H1, ERC1, MRPS18B, ALYREF, PRPF38B, NUP54, PCID2, MRPS25, TMPO, LENG8, EXOSC8, SLC25A6, NUP43, NCBP2, EXOSC4, MRPL45, POM121C, MRPS9, SMARCA4, RARS1, NUCLEOLIN, DCAF7, GNAS, MGST3, TPR, NUP62, SEH1L, SACK1H, NUP85, AIFM1, NDC1, GLE1, NUP42, KRR1, EPRS1, PYCR2, LBR, EXOSC3, RBM11, HNRNPH3, MRPS22, ACTN1, KPNA2, IGF2BP3, APOBEC3F, MRPS6, SENP1, NXF1, NUP35, MRPS27, HNRNPA2B1, AGGF1, ATAD3A, XRCC5, RUVBL1, RAE1
Column: NIHMS530859-supplement-8.xlsx-CBP80-Protein
Caption: 6, four RNA or protein transport factors and three proteins unrelated to RNA metabolism (**Supplementary Table 1**)

Genes (101): TUBB, RPLP1, RPS24, RBM7, EXOSC2, NUP54, ZFC3H1, EXOSC8, LDHB, KPNA4, MRPS28, ZCCHC8, EPPK1, RPS9, THOC6, CALML5, DSG1, NUP93, EEF1A1, NXF1, KPNA6, BTBD9, HNRNPUL1, TPR, CASP14, RPS2, HSPA5, RANBP2, RPS5, RANGAP1, NUP153, PHGDH, NUP160, NUP205, RPL23, HSPA9, NUP98, NUP35, GAPDH, SLC25A3, RPS13, NUP50, SLC25A5, CPVL, THOC3, HNRNPA2B1, HSPA8, NUP210, NELFB, RPL13A, HNRNPH1, NELFA, PCID2, EXOSC10, KRT2, NELFE, KPNA1, DCD, HSPA1B, PHAX, NCBP3, NCBP1, YWHAE, EXOSC9, NUP155, TUBB4B, LENG8, RPLP2, NCBP2, THOC1, EXOSC6, H1-2, HNRNPC, AIFM1, KPNA2, KPNA3, SRPK1, RPL6, ALYREF, HNRNPK, ERC1, RRP1B, HSP90AA1, KRT18, KPNB1, HNRNPF, SRRT, RPL12, THOC2, ILF2, ENO1, RPL7, RPS15A, ZC3H18, THOC7, ATP5F1A, TRIM21, RAE1, CKB, RPLP0, THOC5
Column: NIHMS530859-supplement-8.xlsx-CBP20-Protein
Caption: 6, four RNA or protein transport factors and three proteins unrelated to RNA metabolism (**Supplementary Table 1**)

Genes (86): SF3A2, U2AF1, SNRNP200, RBM25, CFAP20, ZCCHC8, PRPF8, SRRM2, KRT2, SRSF6, CCAR1, PIP, PHAX, YBX1, SRSF11, SF3B3, SRSF2, TFIP11, TRIM21, SF3B2, IK, SNRPB2, CALML5, SMU1, PNN, ZC3H18, NUP133, SNU13, NCBP2, LUC7L3, SF3B5, SF3A3, SNRPA1, HDAC2, DDX41, SF3B4, SF3B1, SNRPD3, RBM7, DHX15, CDC5L, NUDT21, SF3A1, MFAP1, FNBP4, LUC7L2, SNRPG, KPRP, PRPF4, PRPF40A, RBM39, NCBP1, TPR, ATP5F1A, PCBP1, RBM8A, MATR3, KPNA3, PUF60, NUP85, PAXBP1, TRA2A, PA2G4, DBT, MAP4, U2AF2, SNRPD2, PHF5A, BCKDHA, SRRT, DCD, ARGLU1, CHD4, TRA2B, PRPF31, DDX46, TAOK1, SNRPB, CSTA, EFTUD2, HNRNPUL1, NUP98, PRPF38A, HSPB1, DSG1, BCKDHB
Column: NIHMS530859-supplement-8.xlsx-ARS2-Protein
Caption: 6, four RNA or protein transport factors and three proteins unrelated to RNA metabolism (**Supplementary Table 1**)

Genes (167): PRPF38B, RPL35A, RPL36, EXOSC5, RPL3, RPL8, HNRNPH3, RPS20, RPS2, RPLP0, EXOSC2, RPS8, RBBP6, RPS15, RPL12, RPL7, MRTO4, RPS7, RPL13, SPEN, GTPBP4, RPS13, RPL36AL, HNRNPUL2, MRPS27, HNRNPAB, NVL, TSLIG3A, RPS4X, FAU, RPS23, NCBP1, HNRNPA0, RBMXL1, HNRNPA1, MRPS31, EXOSC8, PDCD6, BRIX1, SACK1H, SRPK1, RPL29, MRPS23, MRPS7, NCBP2, SRSF5, RBM14, RPL34, SRSF9, RPS3, MRPS9, RPL13A, RPS27, CPSF1, RPL5, DDX10, SURF6, RPL24, SAFB, SRRT, RPLP2, EXOSC3, RPL35, RPS14, KPNA6, RPL7A, MRPS35, CSNK2A1, RPS11, PPAN-P2RY11, RPS26, RPS10, MPHOSPH6, ZNF326, RPL23A, KPNA3, SRPK2, RBM11, RPL11, RPS6, NUCLEOLIN, RBMX, RPL9, PHAX, HNRNPD, RPL10A, EIF6, RPL31, RPS18, ZCCHC8, AKAP8L, ZFC3H1, EXOSC7, RPS25, RPL39, YTHDC1, HNRNPA3, DDX3X, RPS5, RPS9, RPS19, RPS24, DDX24, RPL7L1, RPL26, RPS12, SRSF3, RPL14, DNAJA3, RPL10, NCOA5, RPL37A, ELAVL1, RPL27A, HNRNPU, RPSA, MOV10, MRPS22, PPHLN1, RPL32, EXOSC4, SRSF2, EXOSC1, EXOSC6, RPL30, RPS3A, PGAM5, YWHAQ, KPNA1, RALY, RPS21, RPL17, YWHAG, RPS16, RPS15A, SRSF1, NXF1, DDX1, TRA2A, RPL4, RPL21, YWHAE, APOBEC3C, EXOSC9, HNRNPC, PRP4K, KPNA2, RPL28, RPL36A, RPS17, RBM7, RPL6, RPL18, MRPS17, CLK3, SRP9, HNRNPH1, EXOSC10, YWHAZ, RPL15, APOBEC3F, ZC3H18, RPL19, RPL27, RPL18A, HNRNPUL1, HNRNPA2B1
Column: NIHMS530859-supplement-8.xlsx-ZC3H18-Protein
Caption: 6, four RNA or protein transport factors and three proteins unrelated to RNA metabolism (**Supplementary Table 1**)

Paper: PMC3923317
